Paper: PMC10838739
Source: Rummagene, which extracts columns of genes from supplementary tables. Genes are given as human symbols even where the study used another organism, and not in the table's order.

Column: mmc1.xlsx-Table_S1-Table_S1_Prognostic_analysis_of_lactylation-related_genes_in_BRCA_patient_datasets
Genes (20): MKI67, FABP5, G6PD, HBB, RACGAP1, DDX39A, EFNA3, KIF2C, EHMT2, VCAN, NUP50, STC1, CCNA2, PLOD2, STMN1, RFC4, ARID3A, PFKP, TKT, HMGA1

Column: mmc2.xlsx-interGeneExp-Table_S2_290_lactylation_cluster-related_DEGs
Genes (285): PGR, SPAG5, SCGB2A1, PSAT1, TPX2, SKA1, MMP1, GFRA1, FBXO5, CYP2B6, REEP6, RECQL4, AGR2, HEPACAM2, EN1, AGTR1, CBX2, KIF18B, CENPE, AIF1L, PRR15, PCP2, HORMAD1, ASPM, SCGB2A2, PLIN4, CHEK1, MLPH, ABAT, IDO1, UBE2C, DNAJC12, ZG16B, KIF23, MARCO, KIF18A, ANLN, CLSPN, AFF3, MAD2L1, DUSP4, BUB1B, CCL18, RAD51AP1, ADAMTS15, GATA3, CYP4B1, ACKR1, PLCH1, KPNA2, KCND3, CDK1, ERCC6L, TIMP4, AURKA, STC2, STIL, UBXN10, NDC80, TMEM26, CYBRD1, BPIFB1, CXCL14, AURKB, STMN1, TBC1D9, FGF10, CENPA, UBE2T, NEK10, BIRC5, KRT6A, SOX11, E2F8, S100A8, FOXM1, PLK1, TTC36, GPR19, MYBL2, ESPL1, CDC6, CX3CR1, PLAT, DNALI1, DDIAS, CENPU, OGN, KIF12, WNK4, ADAMDEC1, TMC5, CXCL10, ASF1B, PBK, AUNIP, LTF, LAPTM4B, ERBB4, PEBP4, PHYHD1, BMPR1B, NMU, BRIP1, CAPN8, CKS2, SHCBP1, CLIC6, SLC44A4, CYP4Z1, PKMYT1, RRM2, DLGAP5, CCNE2, SCGB3A1, NME5, CDCA8, CCDC170, CDCA5, CDCA3, VGLL1, CYP4F22, KIFC1, LRP2, GAS2L3, MEX3A, THSD4, FMO5, SUSD3, ATAD2, CT83, TSPAN1, DIAPH3, TTK, PTPRT, AZGP1, POLQ, MFAP4, DTL, CDC45, TACC3, RAI2, KIF4A, ORC6, ECT2, SCGB1D2, GGH, CEP55, IQGAP3, EXO1, CYP4X1, CPB1, CDCA7, BUB1, RACGAP1, CKAP2L, FOSB, TICRR, MMP12, PPP1R14C, BLM, DSCC1, NPY1R, KLRG2, TCF19, HMGCS2, CA12, TFF3, ORC1, E2F1, MCM2, GINS1, CDC25A, HJURP, APOBEC3B, UBE2S, CDC20, C16orf89, MELK, SMC4, NCAPH, NUF2, AQP9, DYNLRB2, TFAP2B, CDT1, PRR11, TPRG1, ANKRD30A, NCAPG, FABP4, C7, CCNB2, DEPDC1, PLK4, TYMS, PTTG1, ZWINT, CDC25C, RAD51, E2F2, MKI67, SCUBE2, S100A9, SLC7A5, HMMR, CTSV, KIF20A, SPC24, SEC14L2, CDKN3, DACH1, ZNF367, NEIL3, KIF15, PLIN1, LMNB1, SLC40A1, CENPI, CHAD, LRG1, AGR3, KIF2C, MCM4, PDZK1, CCNA2, TPSB2, PIP, TFF1, AK5, SAPCD2, CALML5, FADS2, UHRF1, DEGS2, CASP14, CCNE1, CENPN, KCNE4, TK1, TOP2A, PRAME, CA9, RAD54L, CXCL11, A2ML1, KIF11, NOSTRIN, FANCI, GPIHBP1, TRIP13, NEK2, GTSE1, SKA3, NTN4, TROAP, KRT16, MTFR2, SACK1D, OIP5, FANCA, CDC7, CLSTN2, CCNB1, SPC25, FAM111B, CENPW, HPDL, CENPF, EZH2, FOXA1, NAT1, MCM10, DEPDC1B, ARHGAP11A, CDCA2, NCAPG2, GP2, STK32B, ESR1, CCL7, CENPM, KIF14, COL14A1, MAPT

Column: mmc6.xlsx-multiCox-Table_S6_the_7_prognostic_subtype-related_gene_signature_and_their_correlation_coefficients
Genes (6): PCP2, CASP14, NEK10, RAD51, IDO1, CLSTN2
